Paper: PMC9106480
Gene lists read by software from the paper's tables and supplementary files (Rummagene). Names were converted to human gene symbols, whatever the organism studied; row order is not kept.

Column: SCI2022-5014895.nxml--Gene_name
Caption: the highest degree of the first 20 nodes were obtained by the degree algorithm (**Table 3**)  Top 20 hub genes in the PPI networksCTNNB1AURKAFOSMKI67VWFPECAM1RRM2ANLNIGF1H2AFXUBE2CTHBS1LMNB1MCM2NCAPGNUSAP1ITGB2CDH5NCAPHUHRF1
Genes (8): EGR1, EGR3, FOS, FOSB, HES1, HEY1, NR4A2, RRM2

Column: SCI2022-5014895.nxml--Name
Genes (20): ANLN, AURKA, CDH5, CTNNB1, FOS, H2AX, IGF1, ITGB2, LMNB1, MCM2, MKI67, NCAPG, NCAPH, NUSAP1, PECAM1, RRM2, THBS1, UBE2C, UHRF1, VWF
